Paper: PMC8102572
Gene lists read by software from the paper's tables and supplementary files (Rummagene). Names were converted to human gene symbols, whatever the organism studied; row order is not kept.

Column: 41598_2021_88963_MOESM1_ESM.docx-1-Gene
Caption: candidate, which was only a missense variant among 3 variants (Fig. 1, Supplementary Table **S1**)  Supplementary Information 1
Genes (6): OR9Q2, FSIP2, SPAG8, SLC15A3, DRC9, KLHL33

Column: 41598_2021_Article_88963.nxml--Unnamed_0
Genes (6): IL6, GNE, TPMT, PRB1, NUDT15, CRIM1
